Paper: PMC7593348
Source: Rummagene, which extracts columns of genes from supplementary tables. Genes are given as human symbols even where the study used another organism, and not in the table's order.

Column: main.nxml--Gene
Caption: target genes and the housekeeping gene glyceraldehyde-3-phosphate dehydrogenase (GAPDH) for qRT-PCR were presented in **Table 1**  Primer sequences for qRT-PCRGAPDHRunx-2OPNOCNBSPVEGFCD31SCFPLGF
Genes (8): GAPDH, SPP1, VEGFA, PECAM1, BGLAP, IBSP, KITLG, PGF
